Paper: PMC11773325
Gene lists read by software from the paper's tables and supplementary files (Rummagene). Names were converted to human gene symbols, whatever the organism studied; row order is not kept.

Column: 1415-4757-GMB-48-1-e20240094.nxml-Table_1-Gene
Genes (9): AP3B1, HPS1, SPAG9, AP3D1, HPS6, ATRX, LYST, KIDINS220, GPR143
